Paper: PMC5940770 (part 8 of 49)
Gene lists read by software from the paper's tables and supplementary files (Rummagene). Names were converted to human gene symbols, whatever the organism studied; row order is not kept.

Column: 41598_2018_25357_MOESM4_ESM.xlsx-Pathway_database-Unnamed_17
Caption: we queried the induced DE genes in the MSigDB database32. Nine of the top 1**5**  Supplementary table 5
Genes (1414): CUL4A HCCS AMY1B EIF3A STAB2 VPS4B CD3E TMED10 CCL11 CSRP3 JAG2 B3GAT1 NDUFS8 UBE2D2 SLC39A5 EDC4 ALDH5A1 AQP6 BTD DCLRE1C H1-7 AGRN PRKCA TGFBR2 CLIP1 PRKN PARN PCF11 GSTZ1 HLA-DOB BAG4 CEP63 RCC1 ARHGDIB IGHMBP2 CAD POLR2H FOXC1 NRP1 AIPL1 NTN4 FBXL4 FGF6 SYK ARPP19 CNKSR1 CD3D AP1S1 FZR1 POLE MDM2 PIGF HARS1 ERCC1 CNTROB BMP4 ESRRG PIGX GCDH MAP3K1 NLRP2 ACTR3 F9 PGP SOD1 MAP2K1 BNIP3L AMH ITGB7 NPM1 GPX1 URI1 APH1A HYAL4 PLD1 APC MTERF1 RIDA MED8 HLA-DOA EXTL3 HACD3 CHRNB2 TNNC1 EGLN1 CALML6 NAMPT SRI CSTF1 RASA1 COQ3 PCK1 THTPA SHMT2 CHUK RGS16 ATP6V1E2 CALM1 AP3B2 TUBB3 SMAD3 CHD4 BNIPL ADORA3 CUL7 FGF9 CRTAM ARHGEF6 CDK19 CDC7 CCL25 CLDN5 CDKN2A LILRA1 CACNG1 RAE1 MPI SRP14 KLF4 RBL2 CD74 TMSB4Y NME2 TBXA2R SIGIRR CD276 GNB5 BAG1 KCNC3 MMP20 BAIAP2 TAB2 APCS SERPINB8 CDKN2B HCLS1 CTNNA3 EIF2B2 HS3ST5 DERL3 CDC42EP2 PYGM TXNDC2 LMNA NUP35 AKT2 SULT1B1 CYP4F3 ANGPTL7 B3GNT5 SLC35A3 CLDN4 CASP10 IKBKB RARS2 FGF1 AHSG HBEGF NUFIP1 SSTR2 CACNB3 SEC11C NAE1 ANAPC5 ABCD4 CDK8 CDC14A CCND1 MAP2K6 PARD3 HIPK3 ATP2C1 RYR1 SLC22A3 DPAGT1 ITGB1 LMNB1 GNAI1 CENPI HOMER2 PRG3 MIPEP ATP5MC2 POLR3C EIF2B4 MYC EPGN NUP210 SLC22A8 MARK4 FGF19 ACSL6 GAPDHS CANX H2AC7 IL1R1 GHRH ITGAV SUN2 CSPG4 ENTPD4 BLOC1S1 APOE BAX POLR2J2 RAF1 SMURF1 CBLB UGT8 PLA2G1B FOS CENPE ICOSLG MYH11 ECT2 CHMP1A PTK2 ARID1A DNAJC8 HGS CBR1 BRDT CEP70 CDK7 CFLAR FOXO4 BRSK1 OR10G2 CHPT1 BRCA1 CASP3 COPG1 CDH24 CEP57 TUBGCP3 GTF2F1 RASSF9 HTT RASGRF1 THG1L GNG12 PICALM UBA52 MBD4 HSD3B7 GNB1 INS CUZD1 CACNA2D2 ATF7IP LEF1 RFC3 RPL13A ADRA2A ATP5MC3 FZD1 IL22RA2 DST MAP3K10 CEP43 ELSPBP1 KCNH2 DEFB112 ABCC6 RND1 MAPK7 PPEF2 BCKDHB MBIP UGT1A7 ANKRD27 SLC27A5 ABCC5 ACVRL1 TNF MAN1C1 ALDOA HK2 FBXW4 F2R DOC2B TBXT ADORA1 AKT1 B4GALT3 FES ATF6 FST COMT RAB3GAP1 IL10 RAPGEF1 DDX43 NLRP3 BCL2L11 CLTC COL1A2 BIRC5 DYRK3 EIF1B PLCG1 TAS2R3 GSTA1 YWHAH HACL1 CLEC7A RNASET2 SPO11 PSMB10 RENBP ANK1 HLA-DRA SHH ACOT9 CEP41 PTPN11 AKAP5 AURKA ATP8A2 IFNLR1 CLCA4 FBN1 MRPS24 CDKN1B MYEF2 NUP133 DPP4 ERBB2 TPM3 ANK3 COL6A3 GCG AP3B1 GLTP IL20 COX5A GRIA1 SSTR1 GP9 RPS14 GHSR GNG4 CUL3 EVL SEC24B NRCAM CHST6 CDK4 WASL KLRB1 NFKBIL1 F2 EIF3K BCL2L10 CSTF2 IRS2 JAK1 IL5RA MED14 H2AC6 ZWINT FEN1 ALB VCP GLMN ADM ATG4D CASP8AP2 COG2 ENTPD1 MAPK3 ARHGDIA BMP1 ATP2A2 VANGL2 MT-CO1 CTNNB1 BLM CASP1 CD36 ECPAS CDKN2D CYP3A5 HSPA1A TGFB2 ADRA2C PHB1 ID1 GDF9 STRADB GATA4 ACTA1 KAT2A SLC1A3 KIFC3 ARFGEF1 HSD11B1 ANXA1 HLA-B BCS1L FYN C9 F7 NTRK1 SLC38A3 LIPE MYLIP DNAJB2 FBXO2 GNAS GPAA1 GNS GHR PIK3CA DHX38 PLN ARRB2 ARHGEF9 WWP1 BMP7 SLC34A2 HPSE PDE1A MOCOS STX1A MTRR PRKCI ITGA1 APOBEC3F IL2RB CLCN3 CTDP1 TYMP PPT1 ARHGEF7 MAPRE1 H2AC14 ZBTB7A ADAM18 PSMC3 PPP1R3C F12 CSNK1E CDC42 TOB2 PDE2A GIPR NPC1L1 SLC34A3 SNRPB2 FUT3 FZD5 WWOX ATP1A1 TOM1 PSMB4 EPM2A BCL3 ATP7B HSD17B12 EXOSC9 SGCG CELA3B CDKN1A EGFR KPNA2 TERF2IP PPP2CA AMPD3 P2RY6 GLA SPRY3 SMARCC2 PSMB11 DHRS2 SLC35B4 HIF1A LCK CA9 GAD2 GNG8 CEL CD81 TMED2 HLA-DPB1 ACVR2A DUSP4 NUP205 IL13RA2 ALDH4A1 RO60 PSPH CACNA1E PTPRC PIGA MRPS15 PCDHB9 PFKP FBXO5 TAS2R16 PTP4A2 BCAT1 EP300 LAX1 CCL22 PRKAR2A TGFB3 PTPN6 ABCE1 BID ITPR2 G3BP1 SHC1 IKBKE LEP SF1 SLC17A3 SLC4A1 GNAI2 CPS1 PYCARD PRKAR1A CASR TSG101 CD24 SQLE DIO2 ERCC8 TRIM33 FGFR1 ARSA NAP1L1 CDK10 ERCC4 PIK3R3 HS3ST4 PFKFB1 ARHGEF12 POLR2F TENT4A INSM1 RAP1A NOD1 PABPC1 NKX6-1 TRO PPARGC1A COX7B CHST7 MYO6 BPTF CYP1A1 LYN NAA16 PLPP1 ALOX5AP COPB1 ANOS1 GCLM ASB17 DPYSL5 AKT1S1 AOX1 DHX16 EIF2B5 GTF2H3 CTRL CSF1 FOXF1 DDX6 KCNJ12 FOXO1 EFTUD2 CXCL9 SERINC1 RECQL C5 CALML3 APPL1 FGF11 SPCS3 PTGER3 ATP6V1C1 ISG20 CACNA1G ARID4A AGTR2 ARHGEF3 ARSL HDGF APBA1 LRRC4C SLC6A14 POSTN MAP3K14 FAF1 PPP2R5B ATP6V1F BIRC3 HDAC9 HYAL2 NUP43 ATF6B CLDN22 SLC44A3 OPHN1 MT-ATP6 ASS1 DCP2 GAD1 USE1 FCN1 PDPR AK1 PIK3CG SLC25A20 ASNS MGAM NARS1 CYP26C1 TRPC3 ALDH7A1 ATP5F1E WRNIP1 HLA-DRB5 RRM2 NME6 CSNK2A1 CBL HUS1 CHST15 ANAPC13 ATP1A2 CYP2A13 BIRC2 CD47 UGCG HSD17B3 FOXL1 BBOX1 YOD1 DCT GOT1 CCNE2 IL12B ORC1 EPC1 PLA2G5 SLC1A1 UGT1A9 ARPC3 IL1A MEA1 PARP1 ARHGAP20 SRSF10 POMGNT1 ATP7A COL1A1 CADM1 APOA2 RINT1 AHR RAB11A CDC23 ATP1B2 B2M TICAM1 IFT57 IL17F GEMIN6 BICD1 YWHAB AR UXT NUDT21 APOD POLR3GL KNG1 NPR2 CYP2A7 MNAT1 POLR1B PHF21A NECAP2 CYP3A43 DAXX BORCS8 NUDT4 IL2RA BYSL GRK2 PIKFYVE ACVR1B EIF2AK4 CD86 CASP9 LY96 MAP3K7 GCSH ARFIP2 SLC17A7 DMBT1 TXN COL4A1 SET CACNA1D EIF2S3 DLL1 DGKI CD40LG APEX1 AUH NUP54 PSMA5 AVPR2 CDK6 PTPRS LSS BTC CRLF2 FOXP3 AGXT STAT4 MDH2 CHRNB4 INHA XRCC6 DUSP1 NRAS SLC6A7 CHRM1 FGF20 MAP3K20 EDN2 DOCK2 MAPK8 MCCC1 CALU MAP2K2 SLC16A6 PDCD1 ARHGEF11 DGAT2 CCDC88A IFNA1 ADGRB3 STX16 CLPX TRAPPC4 PRIM2 CDK2 GTPBP4 EXOSC7 LDHA PSMA8 NT5C1A SURF6 FGF2 PPARGC1B IL12A PLA2G10 FADS1 C1QC IL31RA SLC17A2 IL2 RUVBL2 JUN PPP3CC CDH4 EMCN POT1 B4GALT1 ORC2 GSTM5 PCBP4 RPH3AL GNG3 CCL8 CD2AP TACR1 ATP4A HLA-DMA DDO PRKAR2B FGD4 ASIP IKBKG CCL1 APOA5 ERBB4 ELP4 EIF5A CTLA4 MAT2A SERPING1 NFKB1 CA8 DSG3 CABP1 HCK DYRK2 SLC5A2 SPRED1 ARR3 MCM2 CX3CR1 ATP6V1B2 PRKAB1 RAC1 TNFRSF1B DCK ASPH FTCD STON1 RFC5 BMPR2 TRIP12 COL3A1 GMDS GNB4 KCNA2 AP1B1 OAZ1 PYGB SCAF11 ATG7 TBX3 TNFRSF9 ANGPTL4 ATRIP BARD1 BCL2 BNIP3 CLDN16 PDCD7 MRPS18C COL5A1 COL4A3 EGF PLG FARP2 ABCC11 RAD54B PAK6 APOA4 ABCC4 RNASE3 NPLOC4 LAMTOR5 GPR143 BDKRB2 PLA2G4C APOL1 PTGS1 CCND3 CALCA MTNR1A COL4A4 INPP5D CDH18 DGAT1 DNAJC3 NRIP1 FBXL6 MT-CYB F5 LIN54 PNKP GJB1 NFE2L1 SEC23IP STARD3 CDH1 ARHGEF1 ATP2A1 IL5 DOP1A SLC22A12 CCL24 MAPKAP1 MFN2 EIF6 GALNT1 ATP1A3 IFNL1 ADRB2 DHH TPTE2 ASRGL1 STX18 SLC30A4 ADIG KIF5B PAFAH1B1 AIMP1 FGG DBH SRC IGFBP3 DARS1 PSMD4 MYL5 SHROOM1 DEFB105A IFIT1 RPL35 PLCB1 SCN8A ACOX2 DDX54 TAF5 VNN2 HSD17B4 CYFIP2 GNL3 MBL2 HDAC2 ORC4 ADAMTS4 TTN KATNB1 CECR2 CREB5 CD4 MMP17 STC2 ALDH9A1 CEBPG PPP2R3A DUSP6 INPPL1 CREB1 UMPS TAB1 CTCF DNM1L AGTR1 ERCC5 CHRNA5 AKAP9 CLDN23 KPNA1 CCNA2 GRAP IRS1 GHRL CNN2 LASP1 ADRB3 SRSF12 ABI1 SVIL SDC1 CSK MAP3K3 GNG5 APBB2 FOXP2 TRAT1 DCPS LAT2 TUBB1 C7 RELA KPNA3 CRLS1 TIMM44 PCSK9 NAT1 REV3L PSMB2 GPX7 IFNGR1 PCYT1B POLH SMARCB1 GPI GLI1 NDC80 CYP8B1 PPP3CA POLD4 AOC3 RAD1 GDE1 EEF1E1 KPNB1 VDAC1 SMAD5 TRIP6 GAL3ST1 F2RL3 APOA1 CDC42BPA PECR CAP2 CAMK2G CD8A ABCC2 DHFR ATP11B IDO1 GGA3 MRPL10 NUP50 SLC16A8 CBY1 CD28 IFNK ANAPC2 F2RL2 CFD SPTB TAOK2 CARTPT MAP3K6 SYT1 NCK1 FURIN PRNP ASF1A PAH GALNT12 PIGH ANG NOL6 TBL1XR1 CREBZF MUC7 PGLYRP3 EIF4E SRGN CHSY3 ADRB1 HMGB1 RAD52 NHERF4 TREX1 STAT6 CDKN2AIP CALM2 PREX2 ABCB4 PEMT SIRT4 SLIT2 GIP PPP2R1B PRKAR1B CDC6 DPH3 MAP4K1 CCDC88C DNAJB6 ALDH3B1 COPS3 ERC1 CACNG2 COL16A1 IARS2 GCLC PIK3R1 PDE6G CDHR2 CLN5 MT-ATP8 AKR7A3 IFNA8 RAD23A RRP9 HLA-DPA1 ATG4A PPP2R3B DRD2 KHK TAS1R3 RAD51 PIGP ST8SIA2 CYCS CDC27 AP3S2 CACNA1F DRD5 RAB27A PSMA6 PSMA7 AP2M1 RIPK2 ADAT1 HS3ST3B1 POLR3H GRM4 DTX1 DDX5 TOP2A DHRS9 RAD9A CACNB2 AURKC CREB3L4 EPS8 MALT1 BRAF EIF3F PTGDS CAP1 SOCS1 MC4R INTS10 PSMB1 ANP32A SLC6A12 KCNH1 IL2RG SLC4A4 SRCIN1 NCBP1 RPA3 B3GALT6 CASP5 PPP3CB MYL9 EXOC5 UGT2B28 MTHFD2 ATP6V1A MGLL CIITA PDK2 NR2F1 TYK2 HTR3B GNGT1 RPL21 CERS5 POLR2J ACADM ECM1 PFKM CERK MTMR6 PCDHB2 CDY2B HSPG2 CELSR1 FBXW5 GABRA4 ARHGEF2 DERL1 GPC2 FGF8 SMUG1 IL6 GNAZ DLAT SPINK5 KIF22 NEU4 IFNA13 PIGO ASIC3 MOCS1 ADRA1D CTNNA2 HLA-DQA1 LRP2 CLDN1 GJC2 DDI2 PLA2G4B ASIC2 NCBP2 EIF3G NOTCH3 ORAI1 B9D2 SCIN TNP1 PLA2G4D NUP155 ECHS1 NCK2 AIFM2 ADAM10 ARAP1 MAML2 INPP5J SETX GRB14 ARF1 GATM HIP1 APAF1 BOLL TCHP GTF3C3 OGG1 CCN2 CDT1 HDAC3 SKIC2 AQP9 ISYNA1 PRKCG DCTD PGM1 CHRNA7 FAP TK2 GRIN1 ACVR1 PRKG2 AP3S1 PRMT7 VCL ARRB1 GTF2H4 GLUD2 ARID5B CTSC CD80 B4GALT7 CACNB1 CCL4 TRA SLC7A11 RNF125 ALCAM MAPK1 TP53 HAND1 GLRA2 PPOX MYLK PFKL MAP2K3 CD209 NME1 NF1 UQCRB NFATC2 CHEK1 HDAC7 BCLAF1 TRAF6 FGFR2 CTSB PLA2G12A TUBA1C LBR CBLN1 ALDOC S100A12 PRKACG MED17 B3GALT2 DYNLL1 PRKACB NFAM1 H2BC5 SOS1 ZFYVE16 FGB KCNG2 VAMP1 MEF2A GDA SUFU KDELR1 HADHB BUD31 TYR LIF AMBP EREG DNM1 ATP5F1D LIMA1 CDK11B SLC17A5 AKTIP HPRT1 HRAS SPTAN1 DFFB KLHDC3 HSP90AA1 POLA1 NCOA6 GTF2E2 ACTR1A GRPEL1 PREX1 GALNT7 MED26 NDUFS7 MGAT2 GNG13 PBX3 DAB2 BRS3 GLRA1 MDH1 TJP1 IFITM1 FOXN3 IFNA17 DHX8 POLR2A BMPR1B REN LAMA4 B4GALNT1 THY1 RAD17 CYP2U1 STUB1 CTSG N4BP2 RSF1 NEDD4L BMX CUL1 PALLD COX5B FGF7 ARAP3 STAT5A INHBA PAX6 IL4 ADORA2A POLR3A DVL2 NRG4 ACTR1B TNNI3 TLR8 FOXO3 NSD1 FBXO7 H2BC9 NDUFA13 ATP5PF MCM4 ERCC3 CHRNB1 MBNL1 CXCR2 CLDN14 GPC6 SLC1A6 BCR C1R PIGK SULF2 AXL ARHGAP4 TSPO KCNJ10 NUP85 ACYP2 SAT1 CEP250 ATRX ITGA11 PPP2R5E MYL6 BCAR1 SFTPD PTK2B GLI2 ANAPC11 SHROOM2 EXOSC5 HS6ST1 FOXH1 SYNRG PLXNB1 GATA3 CCL14 TUBA1A NFKBIA SLC25A15 E2F1 HDAC8 ANLN PLA2G15 ZW10 TRAF1 CSGALNACT1 TUBG1 LAYN PDPK1 AP3M1 AOAH PPARA NEUROG3 DPF2 CDH7 NOS3 NR1H2 PRKCB MAP2K4 GTF2H2 PDCD4 IGF2R DNMT1 SMG6 HMGB2 COX18

Column: 41598_2018_25357_MOESM4_ESM.xlsx-Pathway_database-Unnamed_18
Caption: we queried the induced DE genes in the MSigDB database32. Nine of the top 1**5**  Supplementary table 5
Genes (1370): H3-3B GIP TYMS IL2RG PPARGC1B PFKM BMPR2 CXADR TUBB4A POMT1 AFF3 IDS DCX PPP2CB MAP2K6 OPN4 GLI2 GJB2 EIF2B3 LRP3 MCM5 HLA-DRB1 SOD1 IL7 F8 PKN1 GOPC ARPC4 INCENP FKBP6 GLB1 F11R SLC16A7 MGAT3 MAP3K1 SPN GTF2H3 TMED10 COPG2 RAP1A SP1 EIF2B1 URI1 CA9 PAM BCOR GHRL DCTD PDK3 C3AR1 PICK1 ANK3 FGF22 PRKAR1B PCDHB3 AMT STX19 CLDN23 ARF3 APPL1 TGFBR1 COL4A5 CLDN10 RAD21 ACP6 STK11 NKX2-2 CACNA2D3 EIF4E2 DHCR24 IKBKB CHRNB1 ANAPC7 CD4 EGF AGRP TTN TWIST1 EMCN CDKN2C YKT6 LAYN MAF LMO4 HK3 CYP2A6 TLR3 AZU1 NCK2 PCYT2 FAM156A ATG4B CTTN GLRA3 PLPP1 FURIN KLK8 CD3E ASH2L MED23 AKT2 ALDH2 AEBP1 MED30 PRKACG ABCC5 GXYLT1 AREG ZIC1 MAP2K4 ITGA2 DTX2 POLR2G TAS2R43 FGFR3 CFLAR IL12B GRM5 NAT1 IFNGR2 TNF MASP1 TRPC6 RNF11 CSNK2A2 PURA MGAT4A RYR1 FABP6 PPP3CA MYH11 MT-CO2 SEC24C ARFGAP3 FGF9 PDE3A APOL3 SRP19 GSK3B PAX8 ANGPT2 PSMA7 FUS CBS ARID1A KLHDC3 SEMA6D SPI1 S100A12 CHRM3 ERI1 REPS2 ABCD2 SNRPC CUL1 MUCL1 CILK1 HNRNPD HSD17B4 SPTA1 ASIC4 AMHR2 PRKCB ATIC ITGB1 SMG7 POU4F1 MID1 CLDN15 IL15RA NUP214 HS3ST6 NUP62 MOAP1 AKT1 SLC4A11 NAT2 TM7SF2 RRM2B CDK6 SLC17A3 CASP8 NQO1 CYP4F8 MALT1 FZR1 CKS1B ORC5 CD34 TAS2R14 ACVRL1 MAML3 HLA-DMB H2AC7 HLA-C ACTB BARD1 NPPA SLC1A7 IL27 POLR2A VAC14 MAPRE1 MIB1 CHN2 CDC25B OTOF YWHAB CBLB NRG1 CDK1 PMVK GRIN2A H2BC1 PIGK TINAG SYP DR1 RHOA CDKN2B ATP6V1B1 HLA-DPA1 DCPS SCUBE1 HAO1 NFE2L1 FOXO4 BIRC2 FAM3D PSMB2 ARHGEF4 GNGT1 RPL11 PTK2 FGF2 MT-ATP8 DIABLO COX8A TUBGCP3 PI4K2A IFNL1 ATP5PB PTGS1 CTSH LMNB1 ASB2 PTPN6 CAD RPS6KA1 IL3 SIAH1 SLBP PRKCD GNG10 SIK2 UPF1 DDX6 RGS2 CDH8 CD1D CDK4 CDT1 ADORA2A CREB5 USH1C SF3A1 F2RL2 SLC1A6 LPL FGFR4 ARPP19 NGF GLA TRB ITK CACNA1A ALDH9A1 RPA1 ZFP36L1 IFIH1 NPY SERGEF ITLN1 HGF NR1H3 MCCC2 CACNB2 SYT2 AP1G1 MAP2K1 NCOA1 AKT3 BMAL1 SCP2 F7 PTPRC NR3C1 IMPDH1 IL22RA2 CHUK ATP5PD CCR2 SUPT7L SFRP5 IRF3 IVL OR10G3 CLCN4 ARHGEF2 EIF2A TLR6 AP3M2 FOXO1 BNIP3L BAD MRE11 NLRP3 CLN6 F2 PSMD5 ARHGAP22 ADAM10 CSGALNACT2 KCNC4 ARRB2 EP300 F9 RAB6C GJA1 POLR2K GLP1R PTEN GDF10 SMG1 CASP3 TGFBR3 GTF2A1 CALM2 HMBS MYLK ANXA4 PAX6 IFNA14 TGFB1 PSMA6 ARTN HADHA RRP9 TFDP1 AURKA GCSH DNM2 PYDC1 SERPINH1 ITGB8 AOX1 GRAP2 FGFR1OP2 KIN AGT BAG4 DNAJB4 UBE2N NCK1 MAPK1 GMPPA HS3ST5 HELZ2 B4GALNT2 ATP4B ATP6V1C2 DDX56 PDE10A NME1 FLNA CAP2 DUSP11 HSP90B1 PARP1 IL18 TIPIN DRD5 DVL3 EPHA5 VAV1 GSTA2 NF2 ANAPC2 TNNC2 THOP1 AGTR1 IFNB1 XRCC5 ADORA2B ABCC3 PFKL PRMT8 B3GNT8 ARHGAP5 CAV1 RFC4 TAF1 C1S FADD HPGD SAP18 GEMIN7 TRAF2 DPH3 DMBT1 CTNNB1 CYP11A1 GLRB GRPEL2 SMARCD1 GNRH1 CLTA CCKBR IL5 SERPINA10 BAX BRCA2 NOD2 SHROOM4 CRIPTO PIK3R1 CCL11 MYO16 PML LCAT FOXD3 GNB1 RYR3 GFI1B BNIP3 PPP1R12B NRSN1 PRKACB MAFA ELP3 ATP1B3 HSPA5 KAT2B HIPK2 ATP6V1F NEK6 CHRNB2 COTL1 ADAMTS9 CDC42 CHST8 NCR1 SDC2 SOS1 GLDC EBI3 ANXA1 ACOX3 TUBGCP5 PCSK1 FGD5 BDKRB1 PPP2R5D CACNA1G SLC25A12 MYT1 DPM1 GBF1 EIF2B5 E2F1 ACE UMPS PTGES3 UTP18 BLOC1S4 GHSR WWP2 GALNT2 GABRA5 MPI CDK5R1 PSMB10 ADCY8 VCAM1 EEA1 BPTF KCNA3 RASGRF2 CTSE CD79A ATP2A2 CHEK2 PYCR1 RPS27A SLC37A4 RPL29 DHRS4 IL2RA MRPS16 HAL COL13A1 TUBA1C SSTR3 COX6B2 BLK DCTN1 AMACR NUP188 AK2 GNAI2 RHOF MAP3K9 FMOD DRD3 JMJD7-PLA2G4B DCN CAT MSN FAU MAGEE1 NLRP12 PPT1 HLA-DOB ATP6V1C1 ABCF1 MCHR1 STX5 TYK2 P2RX1 MATR3 HDAC4 MAPKAPK2 CHRNA1 PRKAR2A ITGB5 TP53 RNASE6 CARD11 SMAD3 ATP7A CYLC1 EML1 APOBEC3F BCL2 MAPK11 CSTF3 PRKN LAX1 PDE9A CHP2 PDIA3 KCNQ1 ARHGEF10L IFI16 MCM3 LILRA2 GCLC CCL26 CLN3 RAC1 SH2B1 CRTAM CLIP1 SLC25A22 VDAC2 SLC3A1 CACNA1F FOXO3 CUX1 ID2 EIF3B CBLC APOF LDLRAP1 APBA1 CISH CD2AP CCL4 EFNA1 PABPN1 TKTL1 PPP2R5C ATOH1 SPAM1 ATXN1 ERCC5 TBX5 PPM1A CADPS ACADS FBXW5 PITPNA CTPS1 COL4A2 VWF ADAMTS13 GALC ATP5IF1 BCL2L1 KCNH2 GRIA2 SRC FGFR1 DUSP16 ALAD GOLGA5 CAPG INTS12 UBA52 SLC6A14 PPP3CC MAP2K3 ZWINT CLDN6 GALNT8 STIM2 IFNK SLC4A3 ATP2A1 MNAT1 DCBLD2 LEMD3 COL7A1 GUSB C5AR1 EXOSC6 PEX1 PPA1 SPTBN1 PDK2 MYH3 OIP5 TUBB2A PPARD KCNJ12 LEPR PLA2G4E TULP4 TUBG1 STAT5B GSR GCAT AIF1L ALDH3B2 CDK9 GNG7 PTP4A3 PREX1 AGPAT1 ERN1 PSMC4 ARHGDIB TYMP SMAD4 PLA2G2A BCL2L2 RPA4 CYP2B6 CD46 CDCA8 NTRK1 NUP54 LAMA2 TGFB2 DOK1 CD47 DYRK1B MYL6 NF1 GZMB ACTR2 PPAT AKT1S1 HDAC1 HSPA1A TDG IMPG2 DSP ALAS2 MAFB B4GALT4 ANP32E MAPK14 APC GOT2 PRKAR1A LATS1 ATP1A2 UBE2D3 ZNF148 GRHPR CALML5 CCNE1 COL18A1 H2AC8 CCL23 DTX1 SART1 RBFOX2 ERBB2 HDAC8 MMP23B CAMK2A CXCL1 SYCP1 ATXN3 SERPINE1 HDGF CUL7 HSD3B1 NT5C1B GP1BA POLE IL2RB PPM1B DOCK3 YES1 DCTN3 CHMP1A DYRK3 MAP1S CERS2 TAB3 PIGB BOLL ATP5MF CFL1 SHC1 VAMP8 GNG13 DOP1B ARFGEF2 DHX38 RAD50 PPP1R9B FPR1 LAMB1 CD8B KCNH1 EIF3H SIRT5 IL7R RAP1B CDK2 GJD2 POLQ PRKCA SLC6A9 NAP1L2 NNT ARID5A CHST3 HRH1 IFNA2 PLA2G1B PKIA SERBP1 ITPR3 PGM2 PGLYRP4 ACOX1 IRS2 CRNN BRS3 CCDC6 SRI GLRA2 RFC2 APH1A POLR3K CNTN4 HBEGF GML CENPK PIK3CB SSTR2 NDUFS8 GSN MMP2 PMF1 PPP1R3D TEK ACVR1B EXO1 MPV17 COL5A2 IFNA10 COG3 SGMS1 LMTK2 PTS HAND2 PITX2 EIF3J AKR1A1 CDK8 SPCS1 HOMER3 SKIC2 CASP6 CDC16 SCIN BANF1 GCLM CBY1 CCL15 AVP DGKQ FOXF2 ZNHIT3 HDAC9 CD24 SLA2 NEXN MSMO1 CEP290 CDH5 PLPP3 CACNG2 AIFM1 CDH2 RAD23B NPC1L1 ATP7B ABCC8 AKR1B1 CHRNA7 WHRN MLST8 LEP AKAP13 PFKP KDR APOE NUP50 ST8SIA3 MMUT MAP2K7 AMH CDK11A JAML SMARCE1 HLA-DQA2 SHROOM3 FZD6 BCAR1 SMURF2 TARBP2 RAF1 ABCB5 SLC35B2 CLDN3 NRDC HACD1 PIGP CUL4A CIB1 GNG4 CYP4A11 KLRG1 NR2F2 ADRB1 TREX2 CLDN1 RPL14 TPPP ENPEP BLOC1S3 EHHADH DEFB105B CSGALNACT1 SRSF5 PIK3CA FZD10 RBBP8 APOA2 CHPT1 DUSP5 AP2A1 PPP3CB DLD IVD GTF3C4 PIK3CG APOA5 COL1A2 ATRX MDH2 ABCF2 POLR3D ATF7IP UGT1A8 IRAK3 CCL25 DNAJA1 ALOX12 BMP7 ANLN RGS19 MDH1 B3GAT2 BBC3 PSMB5 EIF5A HSD17B1 TXNRD1 UQCRC1 JAK2 IGF1R USP9X SLC16A1 MAD2L1 RETSAT PLA2G12A S100A11 NUP153 GMPR IDH1 ATF4 IDE DSG1 TNFRSF1A PRKAR2B DAD1 TRIP6 PLA2G4D SMUG1 GTF2F1 APPL2 CEP57 CPAP NUP210 AGAP2 PIK3R2 RBFOX1 GNG3 NUP160 HLA-DQA1 FBXO22 EPGN PIGQ NDOR1 TEP1 TSC1 RARA ATP6V1H CCS HLA-DPB1 SLC17A7 CYP3A5 BET1 BNC1 RALBP1 REC8 PLA2G4F CRTC1 HDAC3 SLC7A9 EEF1D IL12A EREG CBL SLC18A1 YWHAZ TOMM22 UGT2A1 ARSB ARHGAP35 BRSK1 CHRNE ATP1A4 MED16 PRDX3 SNTB1 GNG5 CLDN5 SARS2 FYN ALDH6A1 AP3D1 ATP1A1 ELAVL4 MAP2K2 CDKN1B ALB MKKS MYL6B AOC3 SLC6A15 KLF4 MAT2B ATP1A3 IMPA1 TAOK3 TAS2R4 KCNH3 KPNA4 POLR2I HMGB1 ABI2 ARAP1 ELOVL1 APOBEC3G ST3GAL2 TNNC1 CACNA1H FGF12 SLC39A6 CTNNA3 APOA4 TXNIP EXOSC8 ATP2B2 PDSS1 BCKDHA WASF1 ATP5F1E JUP CD86 SIGIRR ITPK1 ORC3 HYAL4 CACNB3 HCLS1 IFRD1 PGGT1B DUSP8 SMAD6 SPRED2 IL6 SERPINB9 CKB NARF ERO1A NOD1 COX7A1 MYD88 POLR1C ADRA2A CAMK2N1 MAPT TIMELESS TSPO CBX4 GNB5 ATP6V0A2 BCKDK POLE2 KDELR2 FOXP3 ZNF143 COL4A1 AP2S1 GTF2H4 CNGA3 ITGA5 GSK3A ABCC2 COL4A3 ADRB2 DHRS9 CREBBP BIRC5 F2RL3 GLMN KPNA2 ARAP2 MRPS21 AP3B2 APLP1 POP1 PYGB CREBZF ATOX1 DHCR7 POLR3B NUP37 CDC42BPB TPM4 NFKB1 LDHB NSD1 CALM3 KPNA3 CSTF2 TUBA3C FGG CXCL12 PIGO HSPA8 CEBPG LIN9 PPP2R3B CTF1 DERL2 APH1B DLK1 AK5 NSL1 RASA1 C8A CAMKK2 NUP88 NLRC3 GNAI1 PDCD1LG2 LCK PPARGC1A GPC3 GSTO1 CEP72 TYR EDNRA PLCB2 ARF6 CXCL9 SLC1A3 TBX3 PSMA8 RECQL4 BCL10 PTPA PIGG BORCS8-MEF2B RPL22 HPSE2 PYGL IKBKG PTPRT B3GALT4 AKR1C1 AKAP5 DERL1 DAZ1 EGFR GNGT2 VAMP2 SPACA3 ACTR1B ANG BMP4 GAD1 CSH1 SPRY4 BCAT1 UNG SLC26A2 POLA2 CRLS1 IL4 ARHGAP10 SLC17A8 PRMT7 EFTUD2 MT-ND1 SLC1A1 CACNG4 APBA2 BRCA1 FGF7 KATNA1 CSF2 PHF5A CYB561 POLR3H ATP5MC3 PSMA1 ORC2 CDK5 FBXW7 ZFP36 EIF4A1 SLC1A4 MAPK8 FKBP14 MAP3K11 RELA COL21A1 PTPN1 SUMO1 FUT4 FGF8 NCBP2 CXCL10 FGF20 CENPF SLC44A4 ELOC CYP2A13 ADH1A VPS9D1 PRG3 GAL3ST2 ATP6V1G1 KARS1 MYC LIPF RAD9A ENTPD3 ARSF APOA1 EVPL FECH POLR2B ATP2A3 ZNF346 CCK ENTPD4 CALCOCO1 SIRT1 ECE2 BUD31 DGAT2 TP53BP1 CYP1A2 GNG2 CEP70 NFX1 SLC17A4 CHRD ETFA LLGL1 CCL5 INHA ETS1 GTPBP1 ARPC1A ARHGEF9 SLC23A1 PEX19 PIGS TKFC PLCG1 AURKC TLR4 CDYL NFKBIA APEX1 MRPL12 GAB1 CUL5 KRT1 CDKN2A POLR2J3 CTH NNAT COQ7 HS6ST1 GLRX2 JAK1 DHX15 NRP2 ALS2 PSMB1 CCL18 RNF135 FCN2 BRAF DFFA CD28 ARHGDIG DGKA DDX54 PCNP SRSF4 TNNT2 MYEF2 MACROH2A1 SYNRG TJP2 FBXO2 PLA2G12B ADRB3 GRB2 BPY2 ANXA9 OAZ2 PPP2CA ARL8A PPARG FEZ1 MAP3K7 NLGN1 UGT2B4 MTMR7 ATP6AP2 CALM1 GAD2 RAD54B NDUFV1 FBXW11 B3GNT6 IL2 FGF10 GPAA1 ACVR2B MAPKAP1 ADRA1A IFITM2 CACNB4 JAG2 NSUN2 DCT ERCC2 COPB2 ECT2 LIG1 CR2 CASP10 ARID4A SLC25A1 ECM2 AUH CHIT1 GTF2F2 ABCG2 BRSK2 INHBA CASP7 MOCS2 TRNT1 KIF9 CHRNB3 IL6R APOC3 CHRNA6 EGLN2 ICOS APLNR CCL2 SLC30A5 CASP9 NTHL1 SIN3A PAK5 GALNT13 CBR3 THY1 HARS2 E2F2 PRKAB2 EPAS1 PRDX6 PSMB3 CCND1 LCMT1 DIS3 NOTCH1 CYP3A7 EIF3A TMED2 S100B CCNB1 MRPS28 CAMK4 KIF5C AQP7 PROC GNB2 DEFB113 SLC34A3 IFNG NOTCH4 CTSF CD63 SMARCA1 ADCY7 DHX9 PIP4K2B

Column: 41598_2018_25357_MOESM4_ESM.xlsx-Pathway_database-Unnamed_19
Caption: we queried the induced DE genes in the MSigDB database32. Nine of the top 1**5**  Supplementary table 5
Genes (1363): RAC2 CENPL GLB1 AP1M1 BCL2L1 ACTR3 DEFB106A RNMT YES1 RANBP1 EDA TRAF3 PC TRIAP1 STRADA HPGD MYF5 COX17 GATAD2A ATXN3 CD3E JAK2 POLR2B GABRA6 HAO2 PIGQ CTCF MNAT1 C9 PIGH CD19 MLH1 VCL SLC17A5 GTF2F2 GLRX2 ITPKA PTPA LARGE1 COL8A1 PIK3R2 CYFIP1 GAB2 CIRSR RAD23B CXCL10 SLC1A1 EIF2B4 PDE3B VANGL2 RARB CCL13 PREX2 MAP3K20 ATP6V1D NKX6-1 MAGOH NPY2R LCAT ATP5MG MAP2K7 CBLC EGFR APH1A FASTK FOXH1 HCCS CTNS EDNRB HLA-A CEP135 PLA2G4F BRSK2 HLA-DOA ACP1 S100B CAPG EIF2AK1 TNNI3 TUBA4A RAPGEF1 CLDN10 F9 OGDH CHRNB4 CYP1B1 CYB5A FCRL2 PITPNM1 IL17F SREBF1 AP2A1 MED24 YBX3 C6 VEGFD MAPRE1 TOP2A CLDN3 AKT3 CD8A CLDN11 TXN DOCK4 AMIGO1 NLRP3 MMP24 VLDLR PKIG POLE2 SRGN MRPL12 GLDC FPR1 LMNA VPS25 REV1 RHOA AKR1B1 MAPK3 IL6 CACNG4 ANKRD7 CACNA2D4 ADAR ATP2A2 ARHGDIA FAF1 HES1 ATP1A3 ARAF MRPS18A DHRS9 DHX16 APP RAD50 PPP3CA EXT1 BTD ERO1A CX3CL1 BRAF ABCC9 CXCL12 MEN1 TLN1 FZD2 TSC2 IRS1 ARF1 AIFM2 CCL19 CEP41 CD3G ECE2 COL5A3 ENTPD4 DNAJC3 KRAS IFNA13 OCRL SUMO1 CASP8 ROCK1 GHSR NUDT21 MYH6 GOLGA5 HIBCH SLC4A4 ERN2 GTF3C5 MALL FOXO4 DNAJA3 IL12A TRA2B PLCB1 HACD3 GRAP2 CD4 CC2D1A B4GALT1 PRKAR2A CSTF3 HLA-DPA1 PLA2G1B BCAR1 NCOA3 ERAP1 APOE HSP90AA1 FMO3 GRM6 CCL26 DERL3 IL3RA BECN1 FGF23 CXCR4 INHA PLS1 CHRNA7 PARP2 BRSK1 CTPS2 ACTC1 MAP2K3 KCNJ15 EIF4A3 EIF3B BEST1 SLC5A7 C2 DIS3 CLCNKA LARS1 NUMB NOTCH2 CARD14 CASP14 IKBKE GPX4 CACNB2 AGPAT2 NCOA2 ARID1A PKMYT1 PRKACG CACNA1I COX7A2L GTF2A2 EP300 TGFBI GNG11 KPNA5 FOXO1 VDAC3 CCL24 CDO1 CLN8 TRPC7 NEFL HRAS SSTR4 BCKDHA APOA5 BAX PIK3CD HNF1A EGF GTF2F1 MT3 RNASE7 FHIT F2RL3 APOBEC3F SLC44A5 TSPYL2 DPM2 DFFB BST2 TNIP1 PRKAR1B PRKCA PSMD7 ABCG1 SPAG6 CACNA1H TINAGL1 ANAPC4 CHFR ZBP1 SART1 CLN5 NDUFA13 MAPK12 NOS3 ARHGEF9 IL27 MGAT4B ADORA3 CLDN6 BTK AVP RFC3 ARL8A ASH1L LAMC1 PFN1 LMNB1 SRP54 TUBGCP6 ARSA GJD4 GSTA3 GLO1 MTOR SLC4A11 IL1A PROS1 COPZ1 MCM2 MAP2K1 ICOSLG RAD51 PRKCQ TPD52L1 RORA BUB1 WWC1 TONSL CHST7 AVPR1A GNGT1 SMARCC1 IRAK1 LTC4S DLG1 MECR BMPR1A SLC1A5 ADORA2A PIGA CD6 POLR3C RAD1 PLPP2 XRCC6 NMI EDF1 ANXA4 ELP4 MAP3K10 ZMIZ2 DDC THRAP3 NUP43 ASIP KDELR3 KEL SGMS2 JAK3 ATP6V1G2 SCN11A PPARG GZMB ITGA3 MED17 GRB7 ANXA2 CACNA1G IL2RG CCKAR CXCR2 IFNK PARD6B SRSF6 UPP1 SLA2 MTHFD2 BTG1 H2AC14 CECR2 LALBA MAPKAPK3 SPR CDKN2B CEP57 AK4 BCL10 HSD11B2 RUNX1 GDF15 FGD1 EXOSC9 NUP214 CD3D CALM3 PPIH PDF SDC3 AP2A2 ALDH3A2 PDPK1 FADS1 UPF1 SLC1A7 LAT CYP3A7 IKBKG UBE2D1 SLC31A1 EGFL7 YKT6 ZNF281 COL22A1 P3H4 HLA-DQA2 BCKDHB GNB3 ATP5IF1 POLR2K BATF3 ZW10 COL4A3 CWC15 EIF5A DSG2 ALS2CL TARS2 POLE3 GLYAT PRKG1 GNGT2 FGF17 BCAS2 ALOX15B AKAP4 GHRH SLC9A7 E2F3 HLA-DQB1 NOS2 LRPAP1 HSD17B3 ADGRV1 FARP1 TGFBR1 ME3 BCS1L SLC25A13 ARF6 DUSP3 HS6ST1 IFT57 ELAVL4 ATF6 PIWIL1 CACNB4 EIF4E PEX3 ARPP19 MVD GRIA3 SLC38A3 AKR1C2 FEN1 CSNK2B PPP2CB NFKB1 IDUA PRKAR1A SLC25A10 GSTO2 MEF2C ARF4 CDH24 AGTR1 SMAD2 NGFR NUP54 DIAPH1 RABEP1 LST1 PABPC1 ATG4C L3MBTL4 FOS MCM6 LAT2 CDH6 PTCH1 ATG7 AP3D1 DDX56 GALNT14 ST3GAL1 LSR HAX1 CDA SRC FZD7 ATP7A CDK7 GET3 NCK1 CDKN1A ANGPT1 BSG AGAP2 EIF3I H3-3B GMPPB CDC42BPG STX1A GUCA2B SERPINA5 IRAK3 CYP39A1 DUSP12 ECPAS EIF2B2 FGD6 APTX GRPEL1 KATNA1 ORC4 SPN IFNL1 ABRA NR1I2 WARS1 UTP20 SHC1 PRKCE DLC1 CEP76 GLUD1 BCL2L10 HLA-DRB3 ARHGEF6 CYP7B1 NME1 CDK2AP1 PPP2R1A CCM2 FGF22 ABCB6 CHRNA10 MAP2K4 IPO5 SLBP SCRN1 PSMB4 IDO1 TERT CIITA KL APOL2 TAS2R43 MDM2 DTX4 LAMA3 CDC42 CETP CTNNB1 ANG AURKB RCC1 TAF3 F8 B4GALT7 PTPRU FLT1 BDKRB2 CD80 MRPS22 PTGS2 NCOA4 AEBP1 AR IL6ST NRXN1 COG7 PTEN RINT1 BNIP3 HDC APLP1 AGER ATP1A4 ECH1 EHMT1 DUOX1 FLNA F7 GNAI3 SNTB2 UGT2A1 HACL1 B3GALT6 CDKN2A CRIPTO FBXO7 FGF1 ADRA2C CLTC CCNE2 ITGB3 ADAM10 ANGPTL3 CSNK1D ATP6V0A4 GNG10 PPP2CA GSS LNPEP ATF4 PSMB10 DUSP16 PGAM1 ASIC2 CRKL NPM1 NFKBIA PPP3CB PCK1 IKBKB PLCG1 FBXO3 BST1 BRCA1 ATP6V1B2 HLA-DPB1 DDOST IFNA1 LATS2 ADAM11 SMURF2 CASP6 FARP2 ETS1 DDIT3 BLNK SLIT1 SDAD1 HS3ST3B1 HACD2 TNK2 NUP205 GRB10 GRM4 MACROH2A2 GNG2 PRKCB FURIN ADH1B RND1 ORC3 NR0B1 CACNG5 INS AKR1D1 MED4 ANOS1 FBXW7 CCR3 UBA52 GRIN2B WASF2 PPEF1 CDC20 BAAT AP3M1 LCK AZU1 AKT2 LIPG GAS1 KCND1 FBN1 ABCD3 BRCC3 ABCF2 GAD2 PPIL2 NRSN1 PDX1 ANGPTL1 ANAPC10 TIPIN LMNB2 MAP2K5 SRCAP APPL2 GNB2 ACTR2 HRH2 FPR2 FGF20 ATP1A2 ACADVL CCL16 PTK2 ALDH5A1 IL3 ACVRL1 EXOSC7 ADI1 KCNJ1 PML SOS1 RASGRP4 DGKZ NAP1L3 ASB3 BMF GNAI2 MYL9 LILRA3 NUSAP1 RAD54L P4HB TNF BRCA2 EDC3 SLC20A1 PDK4 CPD MAPK7 SLC43A1 PYGM NR3C1 MYO7A TOB1 CEP63 GLMN EIF4E3 TP53 STRAP DGUOK CLEC3A AKT1 NAT2 INSR CSGALNACT2 DRD4 MAP3K9 SLC8A1 DBP ADK POLR2C MAPK15 ABCC6 DOLPP1 KDSR NUP85 VHL CSN2 UROD MYL6B NARF PSMA8 MAMLD1 IL31RA BARD1 SLC6A18 SLC5A1 PIGS TRPC3 CLOCK APOC2 IL7 TJP2 RPA2 KCNA4 CD27 PRPS1 ELOVL2 GTF2H1 ALAS1 CASP7 CIDEA CIZ1 DDX11 LIMA1 GNAS EIF4A2 C8B WRN MASP2 PRKAG1 AP3S1 PLPP1 FOXP3 TEAD1 B3GALT5 RASA1 KPNA1 DAPP1 ST8SIA6 FOXO3 CACNA1S PCNA GXYLT2 CYP2B6 ATP2A1 MAPT FGFR1 IRX4 POLR2A PSMB2 PIGT SERPINF1 SLC30A7 RGS4 LFNG TLE5 CXXC5 RIPK1 PSMB6 RYR3 GHRL ITGA2B CYCS CXXC1 ABCC3 POLR2L ACVR1C CLDN4 MYO1E KPNA4 ABCC4 ARHGAP4 CHMP2A CD2AP HUS1 CBS CNBP ATP5PF HDAC4 ID3 BCL2L11 HLA-DRB1 TAT TXNRD2 D2HGDH GNRH2 MAPK1 CDH9 ATP2A3 LIG3 PCDHB10 GBA1 PLK1 APOA1 PIF1 HCN1 M6PR GML DRAP1 IL2RB GALNT3 DDX20 COL4A2 KCNH3 STX12 CHAF1A TPM1 GYS1 ADAMTS4 TRIM24 BCAT1 CDKN2D CD47 MAZ GP1BB CSF2RA NUAK2 NUBP1 PEMT APOL1 GPX1 SLC18A2 DNASE2 ORAI1 B3GAT3 KATNB1 TK2 HADHA SSTR3 CDC42EP1 S100A7 SPCS2 POLR3E UGT1A9 SAA1 GPI MID1IP1 PSMA7 CLASP1 PYCARD CDC23 KCNH4 NDUFA1 SEC11A HSCB EZR ERCC3 PPM1D LDLRAP1 METTL1 GAS2 EFNA2 KLKB1 CARM1 SNRPD1 ASF1A ARFGEF1 CALML3 CTSK CYB5R2 KIFAP3 RBL1 CBL IL20 AFAP1L2 RPS6KA1 TGFB1 IMPG2 ECD MAP3K1 POLD1 HSPA1B TRAF6 PAM SLC6A15 APPBP2 ISG15 NUP93 COX10 PPP2R5A VCAN JUN NUP62 BTRC IL4I1 UGT2A3 CLDN7 APOBEC3G DUSP6 GZMA ARHGEF1 HTATSF1 E2F2 PSIP1 GMPR2 CHRNB2 MAPK8 HSD3B2 TUBA3C C5AR1 PIK3R1 HSD17B4 SLC39A7 SLC26A3 CLN6 USH1C ARAP3 ARCN1 UQCRC2 CD81 PLA2G2A ALB ANAPC2 PRMT8 PRKACA RPL15 CDKN2C HMOX1 WDFY1 ARPC1B SMG1 SLC1A2 ARHGEF11 SORBS1 LGALS12 CDK6 SURF4 PCNP ADRB3 OR10G4 HLA-DQA1 BMPR1B GSK3B SF3A2 PAIP2 CNGA4 GLRB EIF2S3 PLA1A EMCN BDH1 RAPGEF3 ADAP2 GTPBP4 CACNA1A HELLS DEDD TSC1 ARPC5 APCS SPTBN2 AQP7 B4GALNT2 KRT1 MYC AOAH GNG5 INHBA RPS19 APOA4 PXN TGFBR2 CENPA IGFBP3 RPL22L1 IRS4 NT5C2 VWF ARID5B CLN3 METTL2B GEMIN2 ARL8B MAPK14 RGS20 CARTPT FYN RPL12 CASP9 CLDN16 TYMS SIRPG CEP72 SIN3B GLI1 PSMB3 BDKRB1 CYP2A6 CANX CHMP1A POP4 BTC MIS12 CCNH RFC5 FBXO22 FMR1 PRKAR2B CD8B LAYN GPC4 TTN FGFR2 CD9 SNRPB ARID4A CRK OAZ1 CCL5 GFI1 HACD1 DMP1 COL25A1 NRL CPT1A TBX6 ADRB2 MYOZ1 GOSR2 SPO11 SERPINA2 GNA12 DGAT1 CREB1 CD55 KIT GCSH SLC35B4 HS3ST6 UBB TAF10 ATP6V0C MOCS3 H2BC3 EEF1D RETSAT FKBP9 LCMT1 CDK5R2 AQP8 IGF2R MAP2K6 RPL11 NEUROD1 MAP3K12 ARAP1 PLA2G2C DUSP9 H2AC4 MIB2 DHCR24 NOD2 CCL27 IMPDH2 CREBBP PMS2 IFITM3 ADRA1B SLC23A2 HBEGF SMAD7 KLF5 PPP3R1 CXCL2 CYP11B1 CACNB3 MCM4 WASF1 PCDHB4 PURB DOK2 MYH9 IGLL1 PTPN6 ATP2B2 TYR KIFC3 AOPEP TNNI1 OCA2 RAC1 MRPS35 NMUR2 MGAT4A ARHGAP24 CFL2 ACOX2 NRG2 DHX8 CACNG1 CAMK2B GALNT9 H2AC8 ADGRG1 BCR CDK11B RHOB ITGAX KPNA3 SPTAN1 NUP155 NUP160 B4GALT5 PRKCG ORC6 TOMM34 F5 GEMIN8 MARK4 GLE1 PLA2G5 DAZL ST3GAL6 EPHB2 ZNF345 UGT2B7 CDKN1B HYAL1 ADAMTS8 UBE2I GNG3 ALDH7A1 CD96 CCNB2 HNF4A IARS1 ANXA5 GNG8 RUVBL1 TAS2R16 UBE2N CKM FGF9 CHEK1 PSEN1 NME2 ETFB TUBB4B DYNC1I1 NDST1 BCL3 PPP2R5D B3GNT8 GTF2H4 TGFB2 IFNA16 CCL7 CCKBR NUP35 PI4KA AOC3 CAMKK2 ELL BPTF CCL2 GJB3 VAMP1 TLR1 COPE POLR3K SAP30 POLR1D KIF5B CACNA1D DLL1 RELA PTGIS PIGO DEFB114 IL1R1 CERS3 IL4 PRMT7 E4F1 CDH13 PDE1A GLI2 FUT5 CDK2 GLS CAVIN1 DHRS2 SEC24D ACE PDSS2 PIK3CG CHUK LYN IFNA21 CUL5 SOCS1 CUL1 ARID5A PPARGC1A SIRT4 NNT ELF4 OSM MRPL23 BCKDK PCMT1 GJD2 C3AR1 CALM2 CALM1 BACH1 CAPN2 MAPK9 SLC17A4 ATP1B1 ALOX12 LDLR GLP1R AKAP9 CYP4B1 PAPOLA ERCC6 SMARCAL1 TDG EPB41 RAF1 PSMA2 COL5A1 UBE2V1 CYP2C18 LAMB1 NPY DGKB GPX3 TARBP2 ALDH3A1 PPT1 TSPO CFHR1 CDH23 MRI1 GRB2 TECR SMG5 PTPRC GSN ARHGDIG RPS27A PSMB1 KCNH2 SFTPD PAK1 H2AX EML2 CDC25C BRD2 TRAK1 CYP4A22 P2RX3 FGF13 IL10RA FGF2 SLC27A2 AP1M2 MTMR1 HDAC5 COL21A1 KERA PFKM ARSD F2 SPRTN NLK STAT5A MT-CO3 H2BC11 TNNT1 GNG7 APH1B ALDH9A1 EIF3C COL1A2 ATP6V1G1 TUBB2B ARSG APOA2 CHIA RPS6KA5 MAP3K7 DCTN1 EDN2 ZBTB16 FGF8 ATP5MC1 FNTA BMP2 RHOT1 POLR2J PIGC AOX1 PSMC6 SCUBE1 FEZ2 CABP4 CHST9 ITGB1 DBF4 SCUBE3 SLC16A8 PER1 PHYH POLR2H EDIL3 LRP1 CHRM5 CCDC88A KCND3 DYNLL1 F2R SLC16A3 CDC16 MOAP1 INTS2 CALML6 DNAJB6
